Paper: PMC12122464
Gene lists read by software from the paper's tables and supplementary files (Rummagene). Names were converted to human gene symbols, whatever the organism studied; row order is not kept.

Column: fphar-16-1596737.nxml-TABLE_1-Targets
Genes (5): IL1B, IL6, STAT3, TNF, TP53
